Paper: PMC8323647
Source: Rummagene, which extracts columns of genes from supplementary tables. Genes are given as human symbols even where the study used another organism, and not in the table's order.

Column: TCMJ-33-224.nxml--Gene_symbol
Caption: by the presence of a combination of neuroendocrine biomarkers and genomic and epigenetic features [**Table 1**]  List of proposed biomarkers associated with neuroendocrine prostate cancerCHGA/CHGBNSE/ENO2SYPAURKAN-MYCEZH2CALC1FOXA2SRRM4POU3F2/BRN2SOX2 and SOX11TMPRSS2-ERGPEG10SCG2/SCG3ASH1/ASCL1NCAM1/CD56DNMTKDMsONECUT2ARPSA/KLK3RB1TP53RESTPTENCCND1FOXA1
Genes (16): AR, AURKA, CALCA, CCND1, DNMT1, EZH2, FOXA1, FOXA2, ONECUT2, PEG10, PTEN, RB1, REST, SRRM4, SYP, TP53
